Source: Rummagene, which extracts columns of genes from supplementary tables. Genes are given as human symbols even where the study used another organism, and not in the table's order.

Genes (45): ACP2, ARPC2, ARPC4, ATP2C1, ATP6V0A2, B3GALT6, B3GAT3, B4GALT7, CCDC22, COG7, COG8, COMMD3, COMMD8, DMXL1, EXT1, EXT2, GPR107, GPR108, HTT, JTB, KIAA0319L, NAA38, NDST1, OSBPL11, OSBPL9, PBRM1, RAB6A, RAB7A, RABIF, RGP1, RIC1, RNF121, SLC35B2, TM9SF2, TRAPPC13, VPS29, VPS35, VPS35L, VPS51, VPS52, VPS53, VPS54, WASHC4, WASHC5, XYLT2
Column: NIHMS739693-supplement-supp_tables.pdf-0-Unnamed_0
Caption: cell sorting (Extended Data Fig. 2b). The screen yielded 46 significant hits (Fig. 1a, **Supplementary Table 1**)

Genes (50): ACTR2, ANXA2R, ARID2, CCDC93, CFAP20DC, CIZ1, COG1, COG4, DNAJC30, DOP1B, EIPR1, FAM110D, FBXW5, GET1, GTF2I, HGS, HOXA10, INCA1, IRF2BPL, KAZALD1, KDM2B, MDK, MKX, NOL3, OGFOD2, OMG, OSM, PAX2, PLEKHG2, RAB2A, RGL2, RHBDD3, SCFD1, SEC14L2, SERPINB7, SIX3, SLC39A7, SND1, SPHK1, SPOP, STOX2, TAF12, TCF19, TICAM1, TMEM253, TP53I13, TSPAN4, WASHC3, ZMYM2, ZNF436
Column: NIHMS739693-supplement-supp_tables.pdf-1-ZBTB32
Caption: cell sorting (Extended Data Fig. 2b). The screen yielded 46 significant hits (Fig. 1a, **Supplementary Table 1**)

Genes (53): ATF4, AZI2, BRD2, C11orf71, CENPB, CHLSN, CLDN22, CLEC16A, COG3, CRTAM, DIPK1B, DLX4, DNAJC27, EEF1AKMT3, F12, FAM187B, FLAD1, GLG1, HIVEP1, ILKAP, LRRC14, LTBP1, MTHFSD, NFIX, NFXL1, NMRK1, NYX, P2RY2, PDIK1L, PPIL3, PRKX, RAB1A, RDH11, RFXANK, SDC1, SLC35D1, SP1, SRP72, STC2, STRN4, TCEA2, TMEM208, TMUB1, UNK, USP47, VPS39, WDR20, XPO1, YAF2, ZMYM3, ZNF268, ZNF628, ZSWIM3
Column: NIHMS739693-supplement-supp_tables.pdf-2-COG2
Caption: cell sorting (Extended Data Fig. 2b). The screen yielded 46 significant hits (Fig. 1a, **Supplementary Table 1**)

Genes (36): ATP6V1B1, ATP6V1C1, CLN8, CROCC, CWC25, CXXC4, DNAJB4, FAAH2, FASTKD3, GALNT12, GATAD1, GJD3, GPRASP2, HAND2, HCFC1, HSF2, ING5, IQCE, JMJD8, LYVE1, NAA35, NAGA, NHLRC4, P2RX7, P3H3, PIGM, PLA2G3, RTL8C, SCAND1, SLC17A9, TAS2R39, TMEM243, TREX1, TSPOAP1, VPS37D, ZDHHC6
Column: NIHMS739693-supplement-supp_tables.pdf-3-ARRDC4
Caption: cell sorting (Extended Data Fig. 2b). The screen yielded 46 significant hits (Fig. 1a, **Supplementary Table 1**)

Paper: PMC4962915
